Paper: PMC4968839
Source: Rummagene, which extracts columns of genes from supplementary tables. Genes are given as human symbols even where the study used another organism, and not in the table's order.

Column: pone.0159707.s001.xlsx-Supplementary_Table_5_1-Unnamed_2
Caption: FDR < 0.1; fold change > 1.0 between H-F and J at d -14 (**S1 Table**)  Differentially expressed genes between Holstein-Friesian and Jersey calves at day -14, relative to weaning (P < 0.05; FDR < 0.1; fold change > 0.05).(XLSX)  Click here for additional data file
Genes (449): A2M AASS ABCA6 ACRBP ADCY9 ADGRF1 ADORA3 AFAP1L1 AFF2 AGPAT2 AIF1 AKR7A2 ALDH5A1 ANG ANKRD33 ANKRD33B ANKRD55 APLP1 APOBEC3A AQP9 ARHGAP5 ARHGAP6 ARL5C ARSK ASPH ATF3 ATP2C2 ATP6V0A4 ATP8B4 AXL B4GALT6 BACH2 BAIAP2L1 BAIAP3 BANK1 BMP4 BTLA C1RL C2 C3AR1 CADPS2 CALCRL CALD1 CALHM6 CAMTA1 CARMIL1 CAVIN3 CCDC102A CCDC136 CCDC57 CCDC68 CCDC8 CCL5 CD164L2 CD19 CD1A CD209 CD22 CD248 CD38 CD79B CDC42BPB CDC42EP4 CDH10 CDH17 CDH20 CDH5 CDKN1A CFAP91 CFB CGN CHGA CIITA CLEC10A CLEC12A CLEC1A CLEC4A CLGN CLIC5 CLU CMBL CNTLN CNTN2 COL14A1 COL15A1 COL5A3 COX7C CPED1 CPM CREB3L1 CRIP3 CSPG4 CXADR CXCL10 CXCL16 CYB5R2 CYGB CYP2W1 DDR2 DGAT2 DHRS7 DNAH11 DNAH17 DNAJC6 DNMT3B DYNLT1 DYSF E2F2 EBF1 ECHDC3 ECM1 EFHC1 EGR2 EHD3 ELL3 EMILIN1 EML5 ENO3 ENPP1 EPB41L4B EPHX2 ERBB2 EVA1C EXTL1 F2RL2 FA2H FABP2 FAH FAM124A FAM167A FAM20C FANCD2OS FAT1 FBLN2 FBXO2 FCGR3A FCN2 FCRL1 FFAR1 FFAR3 FKBP14 FLYWCH1 FOLR2 FOS FOSB FZD4 FZD5 FZD7 GAS2L1 GAS7 GATA6 GDA GFPT2 GLDC GM2A GNAQ GNB4 GOT1L1 GP5 GP9 GPLD1 GPR141 GPR161 GPR31 GPR82 GPX6 GRB7 GSDMB GSTZ1 GZMA GZMM H1-2 H2AC6 HAAO HEATR9 HENMT1 HFE HIP1 HLA-DOA HLA-DOB HOMER2 HOPX HPCA HSD11B1L HSD17B3 HSD3B7 HSPB8 HTR6 HTRA1 HVCN1 IDO1 IFI27 IFI27L2 IFI44 IFIT1 IFIT3 IFIT5 IFITM1 IFITM10 IFITM3 IL13RA1 IL15RA IL17RC IL18RAP IL1R2 IL23R IL24 IL27 ILDR2 INIP IRGM ISG15 ITGB5 JAM2 JUP KCNE3 KCNIP2 KCNJ2 KCNK10 KCNN1 KCNN4 KCTD11 KIF13A KIFC3 KLF15 KLF5 KLHDC8A KLHL14 KLRB1 KLRC1 KLRC2 KRT10 KRT24 KRT72 LAMC2 LARGE1 LCN2 LDLRAD3 LMNA LPL LRATD1 LRP11 LRP6 LRRC3C LRRC63 LTB4R LTBP4 LY6D MAB21L1 MAPK8IP2 MBNL3 MEI1 MGLL MINDY2 MINDY4 MITF MLC1 MMP28 MMRN2 MORN4 MOV10L1 MPL MPO MRM2 MS4A1 MSR1 MT1E MTBP MTUS1 MYBPC2 MYCL MYO1D MYO5C NAV3 NCR1 NFASC NLRP12 NMNAT2 NOTCH3 NOX1 NR6A1 NRN1 NRP1 NUMBL OAS2 OLR1 OSCP1 OTULINL OVGP1 OXER1 P2RX1 P2RY14 PABPC1L PAM PAPSS2 PAX5 PDGFA PDGFRA PDLIM5 PERP PF4 PGBD5 PHYH PIK3C2B PILRA PIR PKD2 PKIB PKLR PLAAT2 PLD4 PLEKHD1 PLEKHG1 PLOD1 PLXNB3 PLXND1 PPFIBP2 PPL PPP1R1B PPP1R26 PPP1R9A PRDM5 PROX1 PRSS2 PRSS33 PRSS50 PRUNE2 PSD PTGS2 PTPRB PTPRH PTPRO PTPRR PTX3 PWWP2B RAB17 RAB7B RAPGEF5 RAPH1 RASAL1 RASD1 RBPMS RBPMS2 RDH5 RET RFX2 RGS20 RNASE4 RNASE6 ROR2 RSAD2 RYR3 SCARB2 SCIN SCN1B SCN4A SCN9A SDC4 SDK1 SELENBP1 SEMA3C SERINC2 SERPINB4 SGPP2 SH2D1B SIGLEC1 SIGLEC8 SIPA1L2 SIRPB1 SLC10A5 SLC16A5 SLC20A2 SLC24A3 SLC25A35 SLC29A4 SLC2A9 SLC38A11 SLC4A3 SLC4A4 SLC6A15 SLC8A1 SLFN14 SMAD1 SMIM24 SMPD3 SNTA1 SNX22 SNX24 SOX5 SPECC1 SPRY1 SRL STEAP3 STMN3 STON2 STXBP6 SVIL SVOPL SYCE1L SYT4 SYT7 TCF7L2 TCN2 TCTN1 TENT5A TERT TGM1 TGM2 THUMPD2 TMC1 TMEM132B TMEM151A TMEM205 TMEM51 TNFAIP2 TNFRSF13C TNFSF12 TNFSF13B TNFSF9 TNNT3 TNS3 TP53I13 TREM2 TREML1 TRIM2 TRIM66 TRMT44 TSHZ2 TSPAN9 TTC7B TTLL1 TUBB6 USHBP1 VASH1 VPREB3 VSIG8 VWA3B VWA5A VWF WSCD1 XKRX XYLB ZC3H12C ZCCHC14 ZMYND15 ZNF169 ZNF608 ZNF618 ZSCAN12

Column: pone.0159707.s002.xlsx-Supplementary_Table_5_2-Unnamed_2
Caption: FDR < 0.1; fold change > 1.5 between H-F and J at d 1 (**S2 Table**)  Differentially expressed genes between Holstein-Friesian and Jersey calves at day 1, relative to weaning (P < 0.05; FDR < 0.1; fold change > 0.05).(XLSX)  Click here for additional data file
Genes (373): AASS ABCA6 ABLIM2 ADGRA3 ADGRG5 AGPAT2 AIF1 AKAP14 ALDH5A1 ALDOC ALG13 ANG ANKRD33B ANKRD55 ANKRD6 ANOS1 ANXA8 AQP9 ARL5C ARSK ATAT1 ATF3 ATG9B ATP2C2 ATP8B1 AUTS2 BACH2 BAIAP2L1 BAIAP3 BATF3 BMP4 BNIPL BTLA C2 C3AR1 C5AR1 CADM4 CALCRL CALHM6 CAMTA1 CARMIL1 CASKIN1 CATSPERD CCDC136 CCDC38 CCDC68 CCDC8 CCL3 CCL5 CD19 CD38 CD83 CDH5 CDHR5 CDKN1A CEMIP CFAP44 CFAP74 CFAP91 CGN CHAD CHGA CHN1 CIITA CLDN12 CLEC10A CLEC12A CLEC1A CLEC7A CLGN CLIC5 CLU CMBL CNTLN COL15A1 COX7C CPED1 CPM CPT1B CREB3L1 CRIP3 CSPG4 CXADR CXCL10 CYGB CYP2W1 DAB2 DHRS7 DMBT1 DNAH11 DNAJC6 DNMT3B DSTN DYNLT1 DYRK3 E2F2 ECHDC3 ECM1 EFHC1 EGR2 EGR3 ELL3 EML5 EPB41L4B EPHX2 EPHX4 ERBB2 ESPNL EVA1C EXTL1 F11R FA2H FABP2 FAH FAM124A FAM167B FAM178B FARP2 FAT1 FBLN2 FBXO2 FCN2 FER1L5 FFAR1 FFAR3 FGF11 FKBP14 FNDC4 FOS FSD1L FZD5 GAS7 GBP4 GBP6 GCA GCNT4 GIPR GLDC GLS2 GM2A GMPR GP5 GP6 GPC2 GPLD1 GPR141 GPR15 GPR161 GPR31 GPR34 GPX6 GRB7 GSDMA GSDMB GSTZ1 GXYLT2 GZMA GZMB GZMM HEATR9 HENMT1 HR HRH4 HSD11B1L HSD17B3 HTR6 HVCN1 ICAM1 IDO1 IFI27 IL18RAP IL1R2 IL24 ILDR2 INIP INKA2 ITPR3 JAM2 JUP KCNG1 KCNIP2 KCNN1 KCNN4 KCNS1 KCTD11 KIF13A KIFC3 KIT KLF15 KLHDC8A KLRC1 KLRC2 KRT72 KRTCAP3 LARGE1 LARGE2 LARP6 LMNA LPL LRATD1 LRP11 LRP2BP LRRC63 LTB4R LTBP4 LTC4S LY6G6C MASP2 MBNL3 MEF2B MEGF6 MEI1 MINDY2 MLC1 MMRN2 MORN4 MPL MRAS MRM2 MSR1 MT1E MTBP MTUS1 MYCL MYO5C NAV3 NFASC NLRP12 NMNAT2 NOX1 NPTX1 NRIP3 NRN1 NUMBL OCSTAMP OLR1 OSCP1 OVGP1 P2RY12 P2RY14 PABPC1L PAPSS2 PDGFA PDGFRA PDLIM1 PDLIM5 PDZD2 PF4 PGBD5 PIK3C2B PIR PKIB PLD4 PLEKHA7 PLEKHD1 PLEKHF1 PLEKHG1 PLXNB3 PLXND1 PPBP PPP1R1B PPP1R26 PPP1R9A PPP2R3A PRDM5 PRELID3A PRG4 PRKCA PROCR PROX1 PRR22 PRSS2 PRSS33 PRSS57 PRUNE2 PSD3 PTGS1 PTGS2 PTPRH PTX3 RAPGEF5 RASAL1 RBPMS RBPMS2 RDH5 REEP2 RET RFX2 RIMBP2 RNASE4 RPH3A RRAGD RYR3 SAMD3 SASH1 SCN4A SCRN3 SDK1 SERINC2 SERPINB4 SERPINB6 SFXN3 SHE SIGLEC8 SIPA1L2 SLC24A3 SLC25A35 SLC25A42 SLC27A5 SLC29A4 SLC2A9 SLC4A3 SLC6A15 SLC9A5 SLFN14 SMAD1 SMIM24 SMOX SNTA1 SPATA21 ST14 STEAP2 STMN3 STRIP2 SUCNR1 SUGP2 SVIL SYT4 SYT7 TERT TGM2 THBS1 THUMPD2 TLCD3B TM7SF2 TMC1 TMEM132B TMEM151A TMEM216 TMOD2 TMOD4 TNFAIP2 TNFRSF13C TNFSF12 TNNT3 TPPP TPPP3 TREM2 TREML1 TRMT44 TSHZ2 TSKU TSPAN9 TTC7B TTLL1 TUBB6 TULP3 UCHL1 UPB1 UROS USHBP1 VAMP1 VNN2 VSIG2 VSTM4 VWA3B WDR27 XK XKRX ZFTA ZNF169 ZNF641 ZSCAN12

Column: pone.0159707.s003.xlsx-Supplementary_Table_5_3-Unnamed_2
Caption: FDR < 0.1; fold change > 1.5 between H-F and J at d 8 (**S3 Table**)  Differentially expressed genes between Holstein-Friesian and Jersey calves at day 8, relative to weaning (P < 0.05; FDR < 0.1; fold change > 0.05).(XLSX)  Click here for additional data file
Genes (319): ABCA6 ACP4 ADGRA3 ADGRE3 ADGRG5 ADRB1 AFF2 AGPAT2 AIF1 ALDH5A1 ALG13 ANG ANKRD55 ANKRD6 ARSK ASCL2 ATP2C2 BACH2 BAIAP3 BMP4 BTLA C5AR1 C5AR2 CADM4 CALCRL CALHM6 CAMTA1 CAPN3 CARMIL1 CASKIN1 CCDC57 CCDC68 CCDC8 CCL3 CCL5 CD164L2 CD209 CD38 CDH17 CDH5 CDHR5 CDKN1A CDKN1C CDKN2A CFAP44 CGN CHGA CHST7 CLEC12A CLEC1A CLEC7A CLGN CLU CMBL COX6A2 COX7C CPM CREB3L1 CRIP3 CRISPLD2 CTTNBP2 CXCR2 CYGB DAB2 DAPK2 DGAT2 DHRS12 DHRS7 DMBT1 DMD DNAH11 DNAJC6 DNMT3B DSTN DUSP2 DYNLT1 ECHDC3 ECM1 EGR2 EID2 ELL3 ELMO3 EMB EMILIN1 EML5 EPB41L4B EPHX4 ERBB2 EVA1C EXTL1 F11R FA2H FABP2 FAH FAM124A FAM178B FAT1 FBLN2 FCN2 FFAR1 FFAR3 FHL1 FKBP14 FLT3 FNDC4 FSD1L FZD7 GADD45G GAS2L1 GBP4 GCNT4 GLT1D1 GMPR GNG11 GOLGA7B GP6 GP9 GPLD1 GPR161 GPR31 GPX6 GRB7 GSDMB GZMA GZMM HAAO HEATR9 HSD17B3 HTR6 HVCN1 IDO1 IFI27 IFNB1 IL18RAP IL1B IL1R2 INKA2 ITGB5 JAM2 KANK2 KCNE3 KCNJ2 KCTD11 KIF13A KIFC3 KLF15 KLHDC8A KLRB1 KLRC1 KLRC2 KRT24 KRT72 LAMA4 LAMC2 LARGE1 LMNA LPL LRATD1 LRP11 LRRC63 LTB4R LTBP4 LTC4S LY6G6C LYRM7 MARCHF2 MASP2 MBNL3 MEGF6 MEI1 MERTK MGAT4D MINDY2 MINDY4 MLC1 MMRN2 MORN4 MPL MRAS MRM2 MSR1 MTBP MTUS1 MUC15 MYL9 MYO5C NAV3 NCR1 NECAB2 NFASC NLRP12 NMB NMNAT2 NOX1 NPTX1 NRIP3 NRN1 OCSTAMP OLFM1 OXER1 P2RY14 PABPC1L PDGFA PDGFRA PDLIM1 PDZK1IP1 PF4 PGBD5 PHOSPHO1 PIK3C2B PIR PKIB PLD4 PLEKHA7 PLEKHD1 PLEKHF1 PLXNB3 PLXND1 PPARG PPP1R16A PPP1R1B PPP1R26 PRDM5 PRG3 PRKCA PROX1 PRSS2 PRSS57 PRUNE2 PTCH1 PTPRB PTPRH PTPRR PTX3 RAPGEF5 RASAL1 RASD1 RBPMS RBPMS2 REEP2 RET RFX2 RHOBTB3 RIMBP2 RNASE4 RNASE6 RPH3A RYR3 S1PR3 S1PR5 SAMD3 SCN1B SCN4A SCRN3 SDS SEC14L5 SEMA4A SERINC2 SERPINB6 SGPP2 SIGLEC8 SIPA1L2 SLC24A3 SLC25A35 SLC29A4 SLC2A9 SLC4A3 SLC4A4 SLC67A1 SLC6A15 SLFN14 SMAD1 SMOX STARD4 STEAP2 STEAP4 STRIP2 STX3 SVIL SVOPL SYT7 SYT8 TAC3 TARM1 TGM2 THBS1 THUMPD2 TMEM151A TMEM216 TMOD2 TNFAIP2 TNFSF12 TNNT3 TP53I13 TPPP TPPP3 TREML1 TSHZ2 TSKU TSPAN9 TTC7B TTLL1 TUBA4A TUBB6 UCHL1 UPB1 UROS VNN1 VNN2 VWA3B VWF XKRX XYLB ZDHHC2 ZFYVE28 ZMYND15 ZNF169 ZSCAN12 ZYX
